Gene lists read by software from the paper's tables and supplementary files (Rummagene). Names were converted to human gene symbols, whatever the organism studied; row order is not kept.

Genes (26): BCL11B, BPTF, CHD2, CREM, ELF1, FOS, FOXP1, GABPB1, HIF1A, HMGA1, IKZF1, ING4, JUN, KLF7, LEF1, MYC, NFKB2, RELB, STAT2, STAT3, SUPT20H, TCF7, TF, TFAP4, THAP1, YBX1
Column: 12915_2025_2484_MOESM5_ESM.xlsx-Young_Regulon-Young-specific_regulon

Genes (88): AIP, ANP32B, ARRDC2, ATP5F1E, ATP5MC2, BTF3, CALM2, CAMK4, CAPZB, CCND3, CCNI, CCR7, CHCHD2, CMPK1, COMMD6, COX7C, CUTA, DAZAP2, DGKA, EAPP, EEF2, EIF1, EIF2S3, EIF3H, EIF3L, EIF3M, EIF4A2, FCMR, FHIT, FOXP1, FYB1, GMFG, GPSM3, HNRNPA0, IKZF1, IL16, IL6ST, IL7R, ITPKB, LCK, LDLRAP1, LEF1, LEPROTL1, LTB, MCUB, MGAT4A, NACA, NOP53, NOSIP, NPM1, NSA2, NUCB2, OSER1, OXNAD1, PABPC1, PASK, PCBP1, PCBP2, PIK3IP1, PIM2, PNISR, R3HDM4, RAC2, RASGRP2, RCAN3, RCC1, RGS10, RHOH, RIPOR2, RSL24D1, SAMHD1, SARAF, SATB1, SELL, SF1, SNU13, SRP9, TCF7, TGFBR2, TMA7, TMEM123, TMEM204, TMEM243, TNFAIP8, TOMM7, TRAF3IP3, TXNIP, UBE2D3
Column: 12915_2025_2484_MOESM5_ESM.xlsx-Young_Regulon-Unnamed_1

Genes (42): BCL11B, BPTF, CHD2, CREM, ELF1, EOMES, EP300, FOS, FOSB, FOSL2, FOXP1, GABPB1, HIF1A, HIVEP1, HMGA1, IKZF1, IRF1, JUN, KLF6, KLF7, KMT2A, MYC, NFATC2, NFKB2, NR3C1, POLR2A, REL, RELB, REST, RUNX1, RUNX3, SMARCA5, SP4, STAT2, STAT3, STAT4, SUPT20H, TAF1, TBX21, TF, THAP1, ZEB1
Column: 12915_2025_2484_MOESM5_ESM.xlsx-Old_Regulon-Old-specific_regulon

Genes (275): AAK1, ABI3, ACIN1, ACTN4, ADGRE5, ADGRG1, ADRB2, AHNAK, AKAP9, AKNA, ANKRD11, ANKRD12, ANKRD17, ANKRD44, ANXA1, ANXA5, APMAP, APP, ARPC2, ASH1L, ATF7IP, ATP8A1, AUTS2, BAZ2A, BCL11B, BHLHE40, BIRC3, BIRC6, BOD1L1, BPTF, BTBD9, C12orf75, C1orf21, CALM1, CALR, CBLB, CCDC88C, CCL4, CCL5, CCNL1, CCSER2, CD55, CD74, CDC14A, CDC42SE1, CEP350, CHD3, CHST12, CLIC1, CLIC3, CLTC, CMC1, CMIP, CNOT6L, COPA, CREBRF, CREBZF, CREM, CST7, CTSW, CXCR3, CXCR4, CYLD, DDHD1, DDI2, DDX17, DDX3X, DDX6, DIDO1, DUSP1, DUSP2, EFHD2, EIF3A, EIF4EBP1, EIF4G2, EMB, EML4, ENC1, EOMES, EP300, EP400, ETS1, EZR, F2R, FCGR3A, FKBP5, FLNA, FOSL2, FUS, FYN, GABARAPL1, GAPDH, GNG2, GNLY, GOLGA4, GOLGB1, GSK3B, GUK1, GZMA, GZMB, GZMH, GZMK, GZMM, H1-3, H2BC18, HERC1, HIF1A, HIVEP2, HLA-A, HLA-B, HLA-DPB1, HLA-DQA1, HLA-DQB1, HLA-DRA, HLA-DRB1, HLA-DRB5, HNRNPU, HNRNPUL1, HOPX, HSP90AA1, HSPH1, HUWE1, ID2, IDS, IKZF3, INO80D, INPP5D, ITGA4, ITGAL, ITGB1, JAK3, JUN, KAT6A, KDM5A, KLF6, KLRD1, KMT2A, KMT2C, LAG3, LCP1, LDHA, LGALS1, LITAF, LNPEP, LYAR, MAP3K1, MAP3K8, MAT2A, MATK, METRNL, MLLT3, MYH9, MYL6, N4BP3, NCKAP1L, NFATC2, NIPBL, NKG7, NKTR, NPAT, NR4A2, NUFIP2, NUP214, OASL, OGA, OSBPL8, PAFAH1B1, PAG1, PAK2, PARP14, PARP8, PDE4B, PELI1, PIK3R1, PKN2, PLEC, PLEK, PLEKHA2, PMAIP1, PNN, POLR2A, POM121, PPP1R10, PPP1R12A, PPP1R15A, PPP1R16B, PRDM2, PRF1, PRP4K, PRRC2C, PRSS23, PTBP3, PTPN22, PTPRE, RAB5IF, RABGAP1L, RANBP2, RASA3, RB1CC1, RBM25, REEP5, REL, RESF1, RIF1, RNF166, RNF19A, RNPC3, RUNX3, S100A4, S1PR5, SAMD3, SCAF11, SERTAD1, SESN3, SETD1B, SH2D2A, SLA, SLA2, SLC38A1, SLC38A2, SLC7A5, SMAP2, SMARCA2, SMARCA5, SMC5, SMCHD1, SMG1, SNRK, SPAG9, SPEN, SPTAN1, SPTBN1, SRGN, SRPRA, SRRM2, SRSF2, SRSF7, STAT3, STK10, STK38, SYNE1, SYNE2, SYTL3, TBX21, TCP11L2, TENT5C, TGFB1, TGFBR3, TIAM1, TLK1, TNFAIP3, TNFRSF1B, TNKS2, TNRC6B, TPP2, TPR, TPST2, TRAF1, TRPC4AP, TSHZ2, TTN, TUBA4A, UBB, UBC, UBE3A, UBR4, USP34, VCPIP1, VPS13C, WNK1, XRN1, ZC3HAV1, ZEB2, ZFC3H1, ZNF292
Column: 12915_2025_2484_MOESM5_ESM.xlsx-Old_Regulon-Unnamed_1

Paper: PMC12822257 (part 2 of 2)
